Paper: PMC11878057
Source: Rummagene, which extracts columns of genes from supplementary tables. Genes are given as human symbols even where the study used another organism, and not in the table's order.

Column: spectrum.03260-24.nxml-TABLE_1-Sample_ID
Genes (14): CA5A CA10 CA9 CA12 CA7 CA4 CA1 CA13 CA2 CA14 CA11 CA3 CA8 CA6
